Gene lists read by software from the paper's tables and supplementary files (Rummagene). Names were converted to human gene symbols, whatever the organism studied; row order is not kept.

Genes (32): CD3E LAG3 STAT5A IL17A VSIG4 KIR2DS4 GZMB CD79A IL21 STIM1 KIR2DL3 KIR2DL4 CD68 STAT6 HLA-DQB1 KIR3DL1 STAT1 CCR8 STAT4 CD8B CCR7 IL13 HLA-DPA1 KIR3DL3 IRF5 HLA-DRA KIR3DL2 STAT5B CD2 IL10 CTLA4 MS4A4A
Column: 41598_2022_Article_19247.nxml--Description
Caption: between the expression of GSDMC and various immunological markers subsets such as M1 and M**2**  Correlation analysis between GSDMC and relate genes and markers of immune cells in TIMERCorCD8 + T cellCD8BT cell (general)CD3ECD2B cellCD79AMonocyteCD115 (CSF1R)TAMCD68IL10M1 MacrophageIRF5COX2 (PTGS2)M2 MacrophageVSIG4MS4A4ANeutrophilsCD11b (ITGAM)CCR7Naturalkiller cellKIR2DL3KIR2DL4KIR3DL1KIR3DL2KIR3DL3KIR2DS4Dendritic cellHLA-DQB1HLA-DRAHLA-DPA1BCDA-1 (CD1C)BDCA-4 (NRP1)CD11c (ITGAX)Th1STAT4STAT1IFN-γ (IFNG)TNF-α (TNF)Th2STAT6STAT5AIL13TfhIL21Th17IL17ATregCCR8STAT5BTGFβ (TGFB1)T cell exhaustionCTLA4LAG3TIM-3 (HAVCR2)GZMB

Paper: PMC9428000
